Paper: PMC3416696
Gene lists read by software from the paper's tables and supplementary files (Rummagene). Names were converted to human gene symbols, whatever the organism studied; row order is not kept.

Column: 1475-2840-11-63.nxml--Unnamed_0
Caption: commonly used strains in genetic and surgical studies of cardiac hypertrophy. Tables 2 and **3**  Glut mRNA quantification in murine left ventricle (copy number/ng total RNA)GLUT1GLUT2GLUT3GLUT4GLUT5GLUT6GLUT8GLUT9GLUT10GLUT12ACTIN
Genes (7): SLC2A1, SLC2A12, SLC2A2, SLC2A3, SLC2A4, SLC2A5, SLC2A6
